Paper: PMC11054043
Source: Rummagene, which extracts columns of genes from supplementary tables. Genes are given as human symbols even where the study used another organism, and not in the table's order.

Column: nutrients-16-01166.nxml-Table_2-Gene
Genes (16): HTR1D, ADCY3, NPY2R, AKT1, CDKAL1, HTR1F, CHRM4, HTR2C, CXCR2, HTR3A, BDNF, SIRT1, CHRM1, CRP, HTR2A, GHRL
